Paper: PMC10965702
Source: Rummagene, which extracts columns of genes from supplementary tables. Genes are given as human symbols even where the study used another organism, and not in the table's order.

Column: fimmu-15-1333170.nxml-Table_1-Cytokines
Genes (5): IL17A, IL10, IL6, IL1B, IFNA1
